Paper: PMC11092083
Source: Rummagene, which extracts columns of genes from supplementary tables. Genes are given as human symbols even where the study used another organism, and not in the table's order.

Column: 13148_2024_Article_1675.nxml-Table_2-UCSC_RefGene_Name
Genes (19): ATXN1 CACFD1 CHLSN CHSY1 CNPY3 CORO7 EML2 FAM20C FHIP2A HPD INTS3 MDN1 MTHFS NACC2 PLD6 PREX1 TM4SF5 TXNIP VWA8

Column: 13148_2024_1675_MOESM2_ESM.csv--UCSC_RefGene_Name
Genes (1906): A2ML1 AAK1 ABCB9 ABCC4 ABCG1 ABHD2 ABR ABRAXAS2 ABT1 ABTB2 ABTB3 ACAP1 ACAT1 ACIN1 ACLY ACOT11 ACOT7 ACP5 ACP6 ACP7 ACRBP ACSBG1 ACSL3 ACSL5 ACSL6 ACSM1 ACTR3C ACVR1B ACVR2A ACVRL1 ADAM8 ADAMTS13 ADAMTS14 ADAR ADARB1 ADARB2 ADCY6 ADCY7 ADGRA1 ADGRB2 ADGRD1 ADGRE1 ADGRE3 ADGRG3 ADORA3 ADPGK ADSS1 AFF1 AFMID AGER AGGF1 AGO1 AGO2 AGO3 AGO4 AGPS AHCY AHCYL2 AHDC1 AIG1 AKAP1 AKAP13 AKAP9 AKR7A3 AKT2 AKT3 ALAD ALDH3B1 ALDH3B2 ALDH4A1 ALDH6A1 ALDOA ALKBH4 ALOX15 ALOX5 ALOX5AP ALPK2 ALPK3 AMBRA1 AMHR2 AMPD2 AMZ1 AMZ2 ANAPC11 ANKDD1A ANKRD10 ANKRD11 ANKRD13A ANKRD22 ANKRD33B ANKRD52 ANKS1B ANXA1 ANXA6 AP1B1 AP1M1 AP1M2 AP2A2 AP2M1 APBB1IP APCDD1 APLP2 APOC1 APOC2 APOD AQP3 ARAP1 ARAP3 ARF1 ARFGAP3 ARFGEF2 ARHGAP1 ARHGAP12 ARHGAP15 ARHGAP26 ARHGAP35 ARHGDIA ARHGEF10L ARHGEF15 ARHGEF3 ARHGEF4 ARHGEF7 ARID1B ARID3A ARIH2 ARL8A ARNT ARNT2 ARRDC1 ARSG ART4 ASAH2B ASAP1 ASCC1 ASL ASPH ASPHD2 ASTL ATG13 ATG14 ATG2A ATG4B ATG7 ATL3 ATP11A ATP13A1 ATP2A1 ATP2A3 ATP2B1 ATP6V1C1 ATPAF2 ATRIP ATXN1 ATXN7 ATXN7L1 ATXN7L3 AUNIP AUTS2 AXIN1 B3GALNT1 B3GALT4 B3GNT7 B4GALT3 BACE1 BAHCC1 BASP1 BAZ2B BBS1 BCAR3 BCAS3 BCL2 BCL2L14 BCL3 BCL6B BCL7A BCL9 BCR BDH1 BEGAIN BICDL1 BIK BLCAP BLTP2 BNIP3 BNIP5 BOLA3 BPIFB1 BRAT1 BRD4 BRI3BP BRIP1 BSPRY BST1 BTBD1 BTBD9 C10orf71 C11orf24 C12orf43 C14orf93 C18orf63 C1QTNF1 C1QTNF7 C1S C1orf174 C1orf216 C20orf203 C2CD3 C4orf36 C5AR2 C6orf136 C6orf89 CA4 CABIN1 CACFD1 CACNA2D2 CACNB1 CALCOCO1 CALHM1 CALM1 CALM2 CAMK1D CAMK4 CAMSAP1 CAMSAP3 CAMTA2 CAPG CAPN1 CAPN10 CAPN2 CARD9 CARM1 CARNMT1 CARS1 CARS2 CASKIN1 CAST CAVIN1 CBFA2T2 CBFA2T3 CBX4 CCDC12 CCDC146 CCDC154 CCDC167 CCDC177 CCDC43 CCDC57 CCDC62 CCDC71 CCDC85C CCDC88B CCDC88C CCL17 CCL19 CCL22 CCM2 CCNYL1 CCSER2 CD151 CD58 CD63 CD81 CD84 CD8A CD9 CDA CDC14B CDC16 CDC42 CDC42BPB CDCA5 CDCA7L CDH23 CDH24 CDHR2 CDIP1 CDK5RAP1 CDT1 CDYL CEBPB CEBPE CELF1 CELF2 CENPF CEP250 CEP63 CEP95 CES4A CFAP157 CFAP410 CFAP92 CFAP97 CHAC1 CHCHD10 CHCHD3 CHD3 CHLSN CHN2 CHRM1 CHRNA2 CHRNA9 CHRNB1 CHST11 CHSY1 CIAO2A CIBAR2 CIC CIRBP CLASRP CLCC1 CLCN1 CLCN7 CLEC16A CLEC4C CLIC1 CLIP1 CLIP3 CLNK CLPB CLPTM1 CLPTM1L CLRN3 CLSTN1 CLSTN3 CLTB CLU CLUH CLXN CLYBL CMTM4 CMTM7 CMTR1 CNBD2 CNGB1 CNNM4 CNOT10 CNOT6 CNOT8 CNPY3 CNTD1 CNTRL CNTROB COASY COL11A2 COL16A1 COL20A1 COL27A1 COL5A1 COL8A2 COPA COPS6 CORO1A CORO2B CORO7 COTL1 COX4I1 CPLX2 CPM CPNE2 CPNE5 CPNE7 CPNE9 CPPED1 CPSF6 CPT1A CREB1 CREB3L2 CREBBP CREBL2 CREG1 CRMP1 CRTC3 CRYBA4 CRYBB1 CS CSAD CSDE1 CSK CSNK1D CSNK1G2 CSRNP2 CSRP1 CTIF CTXND1 CUEDC1 CUL1 CUX1 CX3CL1 CYB5D2 CYP11A1 CYP2S1 CYRIA CYRIB CYTH2 DAB1 DAB2 DAP3 DAPK2 DAZAP1 DBNL DBP DCAF5 DCAF8 DCC DCK DCLK2 DCP1A DCP2 DCPS DCTN1 DCTN2 DCTN4 DCXR DDHD1 DDR1 DDX20 DEAF1 DEDD DELE1 DENND11 DENND1A DENND1B DENND2B DENND3 DENND4B DENND5A DEPDC5 DERL3 DGAT1 DGKD DGKG DGLUCY DHCR24 DHX16 DHX30 DHX33 DHX37 DHX8 DICER1 DIDO1 DIS3L2 DLC1 DLGAP4 DLX3 DMAC2 DMAP1 DMC1 DMTN DNAAF9 DNAH2 DNAI4 DNAJA2 DNAJB12 DNAJC18 DNAJC4 DNAJC5 DNAJC9 DNHD1 DNM1 DNM2 DNMT3A DOCK5 DOCK7 DOCK8 DOK2 DPEP2 DPP9 DPYD DQX1 DRC10 DRG2 DSE DSG2 DST DTNB DUS3L DYNC1I2 DYNLL2 DYRK1A EAF2 ECHDC1 ECI1 EDC3 EDC4 EDEM2 EEF1AKMT3 EEF1D EEF2K EEFSEC EEPD1 EFCAB5 EFEMP2 EFHC1 EFHD2 EFNA3 EFR3A EGFL8 EHBP1L1 EHD1 EHMT2 EIF1AD EIF2AK3 EIF2B5 EIF2D EIF3D EIF3M EIF4EBP1 EIF4G3 EIF5 ELAVL1 ELF1 ELFN2 ELK4 ELL ELMO1 ELMO2 ELMOD3 EME1 EML2 EML3 ENAH ENDOU ENG ENPP3 ENTREP1 EPB41 EPB42 EPHA2 EPHB2 EPS15L1 ERCC3 ERGIC1 ERICH1 ERN1 ESR1 ESRRA ESYT1 ESYT3 ETFBKMT ETV6 EVI5 EVPL EXD3 EXOC3 EXOC3L1 EXOSC10 EXT1 FAAP20 FABP3 FADS2 FAIM FAM149B1 FAM167B FAM168A FAM168B FAM180B FAM193B FAM20C FAM219B FAM220A FAM53B FAM81B FARP2 FARSA FBF1 FBL FBXO31 FBXO34 FBXO41 FBXO45 FDXACB1 FEM1B FGD4 FGF2 FGR FHIP2A FITM1 FKBP5 FKBP8 FLII FLVCR2 FLYWCH1 FMN1 FMN2 FMNL3 FNDC3B FOXK1 FOXK2 FOXP1 FRAT2 FSCN3 FUS FUT4 FXYD3 FYB1 FZR1 G0S2 GABRR2 GALK1 GALNS GALNT13 GALNT16 GALNT2 GAPVD1 GARNL3 GARRE1 GAS7 GASK1B GATAD2A GBF1 GCNT2 GCSAML GDF15 GEMIN5 GET4 GGA1 GHRH GINS1 GJB3 GLB1 GLG1 GLIS2 GLTPD2 GMCL2 GMDS GNAI2 GNAL GNAO1 GNB1 GNB1L GNB5 GNG12 GNG7 GNS GPATCH1 GPD1 GPHN GPR137B GPR160 GPR176 GPR179 GPR19 GPR83 GPS2 GPSM1 GPX1 GPX2 GPX4 GRAMD4 GRAP2 GRB2 GRID2IP GRIN2D GRK3 GRK5 GRN GRPEL1 GSE1 GSN GSPT1 GSTM4 GSTO1 GSTP1 GTF3C2 GTPBP1 GUCD1 GUSB GXYLT1 HAMP HCK HCLS1 HCN3 HDAC1 HDAC2 HDAC4 HDAC5 HDC HEATR3 HEATR5A HECTD1 HECW1 HEG1 HERC5 HEXD HHIPL2 HIBADH HINT3 HIP1R HIRIP3 HIVEP2 HIVEP3 HK1 HK2 HK3 HMBOX1 HMGCL HNF4A HNRNPM HNRNPR HORMAD2 HOXC12 HPD HPN HPS4 HSF4 HSPBP1 HTT HYAL2 IBA57 ICAM3 ICE1 IFI27 IFIT2 IFT122 IGDCC3 IGF1R IGFALS IGFBP6 IGHMBP2 IGLON5 IL12RB1 IL17RD IL34 IL4R ILKAP ILRUN INO80D INPP4A INPP5B INSR INTS3 INTS7 INTS9 IPO7 IQCK IQCN IQSEC1 IQSEC3 IRAK2 IREB2 IRF2 IRGC IRS2 IRX5 ISCU ITGA11 ITGAE ITGAL ITGAX ITGB4 ITIH1 ITLN2 ITPK1 ITPKB ITPR1 ITPRIP JAML JARID2 JSRP1 KANK2 KATNIP KBTBD4 KCNAB2 KCNC4 KCNE3 KCNH2 KCNIP2 KCNJ12 KCNJ14 KCNK7 KCNQ1 KCTD15 KCTD2 KDM2A KDM2B KDM4B KDM4C KIAA0319L KIAA1549 KIF17 KIF1A KIF1B KIF22 KIF23 KIF26B KIF2A KIF5B KIFC1 KIRREL3 KLC1 KLF11 KLF16 KLF9 KLHL2 KLHL28 KLHL29 KMT2D KMT5A KREMEN1 KRT8 KRT85 KRTAP5-11 KSR1 LAIR1 LAMB2 LAMC2 LAP3 LARP4B LAT LCK LCLAT1 LCMT1 LDB3 LDLRAD4 LDLRAP1 LENG8 LETM1 LFNG LGALS1 LGR5 LGR6 LHX9 LIG1 LIPC LIX1 LLGL2 LMBR1 LMTK2 LONP1 LOXL1 LPAR5 LPCAT1 LPCAT2 LPCAT3 LRCH3 LRCH4 LRFN2 LRIT3 LRP1 LRP4 LRP5 LRRC25 LRRC41 LRRC42 LRRC59 LRRC61 LRRC71 LRRC74A LRRC8D LRRFIP1 LRRN4CL LSM1 LSM12 LTBP2 LTN1 LUC7L LY6D LY6G5C LYN LYPLA2 LYRM4 LYZL4 M1AP MACF1 MACROD1 MAD1L1 MAEA MAFF MAFG MAGI1 MAML1 MAML3 MAN1C1 MAN2A2 MANBA MAP1S MAP2K3 MAP2K5 MAP3K12 MAP3K14 MAP3K7 MAP3K7CL MAP3K8 MAP4K2 MAP7 MAPK1 MAPKAPK3 MAPT MARF1 MARK3 MARK4 MAST2 MAST3 MAT1A MATN1 MAX MBD6 MBNL2 MBOAT7 MBTPS1 MCAT MCF2L MCF2L2 MCM2 MCOLN1 MCRIP2 MDC1 MDN1 MEAF6 MECR MED13L MED22 MED24 MED25 MED27 MEF2A MEF2D MEIKIN METAP1D METRNL METTL1 METTL16 METTL22 MEX3D MFAP4 MFSD12 MGAT3 MGAT4B MGAT5 MGLL MGRN1 MIA3 MICAL1 MICAL2 MICAL3 MIEF2 MINK1 MIS18BP1 MKNK1 MLKL MLLT3 MLST8 MLXIP MMAA MMP24 MNT MORC3 MPEG1 MPO MPP2 MRM2 MRM3 MROH6 MRPL16 MRPL23 MRPL32 MRPL55 MRPS11 MRPS28 MRTFA MSI2 MSLN MSMP MSS51 MT2A MTA1 MTA3 MTCL1 MTCL2 MTF1 MTF2 MTFR1 MTFR1L MTHFS MTOR MTRES1 MTREX MTSS1 MUC1 MVB12B MXRA7 MYADM MYBPC3 MYBPHL MYH11 MYL2 MYLIP MYLK2 MYLK3 MYO1C MYO1F MYO7A MYO9B MYRF NAA16 NAB1 NACC1 NACC2 NADK NADSYN1 NAGLU NANS NAPA NAPRT NARF NAV1 NBEAL2 NCAPD2 NCBP2 NCOR2 NCR2 NDRG3 NDUFA13 NDUFB9 NDUFS6 NDUFV1 NEDD9 NELFB NEMF NEMP2 NENF NET1 NEU1 NEXN NF1 NF2 NFATC1 NFATC2 NFATC3 NFE2L1 NFIA NFIC NFKBIA NFKBIL1 NGEF NGFR NHERF1 NHERF2 NHSL1 NINJ2 NIPSNAP3B NKX2-4 NME9 NMNAT1 NMUR1 NOD1 NOLC1 NOTCH1 NOTCH4 NPEPPS NPRL3 NPTN NR0B2 NR1D1 NR1H3 NR6A1 NRDC NRDE2 NRF1 NRXN2 NSL1 NSMCE2 NSMF NUDT1 NUDT2 NUFIP2 NUMBL NUP188 NUP210 NUP210L NUP93 NXF1 NXPH3 OAT OAZ1 OCIAD1 ODAD1 OLA1 OLFML1 OLFML3 OR2C1 ORC1 OSBP2 OTOA OTUD6B OXCT1 OXR1 P2RX3 P2RX5 P2RY2 P2RY6 P3H1 P4HB PACS1 PACS2 PACSIN2 PADI6 PAFAH2 PAIP2B PAK4 PAK6 PALB2 PALD1 PAM PAN3 PAQR3 PARP10 PATL1 PBK PBRM1 PC PCBP2 PCBP3 PCCA PCID2 PCM1 PCMTD1 PCNT PCNX3 PCOLCE PCYT1A PDCD1LG2 PDCL PDE4C PDE4D PDE8A PDK4 PDLIM2 PDLIM7 PDP2 PDXP PEAK1 PELP1 PES1 PEX10 PEX11G PEX14 PFDN1 PFKFB2 PFKFB3 PGP PGPEP1 PHACTR1 PHACTR4 PHAF1 PHC1 PHF1 PHF12 PHF19 PHF20 PHF21A PHF7 PHLDB1 PHRF1 PHTF2 PHYHIP PI4KA PI4KB PIAS1 PIAS4 PIEZO1 PIGQ PIGT PIK3C3 PIK3R1 PIK3R4 PIK3R6 PIKFYVE PIP4P2 PIP5K1C PISD PITPNA PITPNC1 PITPNM2 PIWIL4 PKD1L3 PKD2L1 PKN1 PLA1A PLA2G15 PLA2G4C PLAGL1 PLAT PLAUR PLBD2 PLCB1 PLCB4 PLCXD2 PLD1 PLD4 PLD6 PLEKHA1 PLEKHA8 PLEKHG2 PLEKHM3 PLTP PLXNA1 PLXNA2 PMFBP1 PMP22 PNISR PNPLA1 PNPLA6 POC1A POLA2 POLN POLR1A POLR2E POLR3A POR POU2F1 POU2F2 POU5F1 PPARD PPARGC1B PPCDC PPFIA1 PPFIA2 PPFIBP2 PPM1G PPM1J PPP1CA PPP1R12B PPP1R13B PPP1R27 PPP1R37 PPP1R3E PPP1R9B PPP2R2C PPP2R2D PPP2R5B PPP3R1 PPY PRAG1 PRDM10 PRDM16 PRDM2 PRDM5 PRDX1 PREX1 PRICKLE4 PRKACA PRKAG2 PRKAR2A PRKCB PRKCG PRKCZ PRKD2 PRMT2 PROZ PRPF8 PRR5L PRRC2A PRRC2B PRRX2 PRSS36 PSEN1 PSKH1 PSMA1 PSMA6 PSMD12 PSMD13 PSMD3 PTDSS2 PTGDR2 PTK2B PTPN1 PTPN6 PTPRE PTPRF PTPRJ PTPRN2 PTPRS PUM2 PUSL1 PVALB PXN PYCARD PYCR1 PYY QDPR QKI QRSL1 QTRT1 RAB11FIP1 RAB11FIP4 RAB18 RAB31 RAB5C RAB7A RABGEF1 RABL6 RAC1 RAD18 RAD21 RAI1 RALGAPA2 RANBP3 RANGAP1 RAP1B RAP1GAP2 RAPGEF1 RAPGEF4 RAPH1 RARA RARG RARRES2 RASGRP2 RASSF2 RASSF7 RAVER1 RBIS RBM15B RBM17 RBM19 RBM47 RBMS2 RBP7 RCAN1 RCC1 RCC2 RCSD1 RD3 RDH11 REC8 RECQL5 REEP4 REEP5 RELCH RELT REM2 REPIN1 RET REV1 RFX3 RGL2 RGS12 RGS19 RGS3 RHOA RHOBTB2 RHOF RHOG RIBC2 RIC8A RIMKLB RIN1 RIPOR3 RNASE7 RNASEH2C RNF10 RNF114 RNF121 RNF141 RNF144A RNF144B RNF185 RNF19B RNF216 RNF34 RNF4 RNF41 RPIA RPL8 RPRD1B RPS6KA2 RPS6KB2 RPTOR RRAGD RREB1 RRM2 RSAD2 RSPRY1 RTBDN RTF1 RTN4RL1 RUNX1 RUSC2 RXRA RXRB RYR3 SAC3D1 SACS SAE1 SAMD4A SAMM50 SAMSN1 SAP30BP SARNP SAXO1 SAXO5 SBNO2 SCARF1 SCARF2 SCD5 SCMH1 SCN2B SCPEP1 SDK1 SDK2 SEC14L2 SEC14L6 SEC16A SEC31B SECISBP2 SECISBP2L SELPLG SEMA3F SEMA4A SEMA4B SEMA4C SEMA4D SEMA7A SENP6 SEPHS1 SEPTIN9 SERBP1 SERINC5 SERPINB1 SERPINB2 SERPINB6 SERTAD2 SERTAD3 SETD1B SETD3 SETD4 SFI1 SFN SFSWAP SFXN2 SGMS1 SGPP1 SGSM3 SH2D3C SH3BGR SH3BP1 SH3BP5 SH3GL1 SH3GLB2 SH3RF3 SHANK3 SHB SHE SHKBP1 SIAH2 SIRPA SIRPD SIRT2 SKI SKIC2 SLA2 SLAMF6 SLC11A1 SLC11A2 SLC13A4 SLC15A3 SLC16A3 SLC16A5 SLC19A2 SLC22A11 SLC22A23 SLC22A4 SLC23A1 SLC23A2 SLC25A10 SLC25A25 SLC25A26 SLC25A33 SLC25A34 SLC25A37 SLC25A44 SLC25A46 SLC25A51 SLC29A1 SLC2A5 SLC2A8 SLC30A1 SLC30A2 SLC35B1 SLC35C1 SLC35D4 SLC35F3 SLC35H1 SLC37A1 SLC38A12 SLC38A9 SLC39A1 SLC39A3 SLC39A4 SLC40A1 SLC43A1 SLC43A2 SLC43A3 SLC44A4 SLC45A3 SLC45A4 SLC46A2 SLC4A1 SLC4A8 SLC4A9 SLC51A SLC5A1 SLC61A1 SLC66A1 SLC66A2 SLC7A5 SLC7A6 SLC7A7 SLC8B1 SLC9A1 SLC9A5 SLMAP SLX9 SMAD2 SMAD3 SMAD4 SMAD9 SMAP1 SMAP2 SMARCC1 SMARCC2 SMCHD1 SMG5 SMG6 SMG7 SMG9 SMIM11 SMIM14 SMIM24 SMTNL1 SMURF2 SMYD3 SMYD5 SNRNP200 SNRNP35 SNRNP40 SNRNP70 SNRPC SNTA1 SNUPN SNX10 SNX29 SNX31 SNX4 SORBS1 SORCS2 SOX13 SOX17 SP110 SP2 SP7 SPAG1 SPATA7 SPECC1 SPG11 SPI1 SPINT2 SPIRE1 SPOP SPPL3 SPSB1 SQSTM1 SRBD1 SRC SRCAP SREBF1 SREBF2 SRF SRGAP3 SRI SRPK2 SRRT SRSF11 SS18 SSH1 SSH2 SSU72 ST14 ST3GAL1 ST3GAL2 ST3GAL6 ST6GALNAC4 STAMBPL1 STARD10 STARD13 STAT3 STAT5A STK10 STK24 STMN1 STX2 STX3 STX6 SUFU SUGCT SULT2B1 SVIP SWAP70 SYNC SYNDIG1 SYNE1 SYNGAP1 SYT11 SYT9 SYTL3 SYVN1 TACC1 TADA1 TADA2B TALDO1 TANC2 TANGO6 TAOK2 TAPBP TASOR TBATA TBC1D1 TBC1D10A TBC1D10B TBC1D14 TBC1D22A TBC1D22B TBC1D24 TBC1D2B TBC1D9B TBCD TBCEL TBXAS1 TCEA2 TCEA3 TCF12 TCF23 TCP11L1 TCTN3 TDRD10 TDRD7 TENT4B TENT5A TENT5C TET2 TET3 TEX264 TEX30 TFAP4 TFEB TFF3 TFG TGFB1 TGFB3 TGFBRAP1 TGM3 TGM7 THADA THAP4 THEM5 THEM6 THOC5 THOP1 THRAP3 TICAM1 TIGD2 TIMM10 TINAGL1 TJAP1 TKT TLCD5 TLDC2 TLE2 TLE3 TLE4 TLK1 TLR4 TM4SF19 TM4SF5 TM9SF2 TMC8 TMCC1 TMED1 TMED3 TMEM11 TMEM117 TMEM120B TMEM121 TMEM131L TMEM14B TMEM184B TMEM229B TMEM250 TMEM256 TMEM272 TMEM44 TMEM51 TMEM52B TMEM64 TMEM68 TMEM71 TMEM86A TMEM87B TMEM94 TMOD2 TMOD4 TNFAIP1 TNFRSF8 TNFSF18 TNIP1 TNNT3 TNRC6C TNS2 TNS4 TOLLIP TOM1L2 TOMM34 TONSL TOP6BL TOR2A TP53I13 TP73 TPCN2 TPP2 TPPP3 TRAF3IP2 TRAK1 TRAPPC14 TRAPPC5 TRAPPC9 TRERF1 TRIB1 TRIM26 TRIM27 TRIM39 TRIM4 TRIM62 TRIM65 TRIM72 TRIM8 TRIM9 TRIO TRIP4 TRIR TRPC4AP TRRAP TSC2 TSG101 TSGA10IP TSHR TSLIG3B TSPAN18 TSPAN2 TSPAN31 TSPEAR TTC28 TTC33 TTC38 TTC7A TTC7B TTL TTLL11 TTLL5 TTLL6 TTYH3 TUBGCP2 TXNIP TYSND1 U2SURP UBASH3B UBE2L3 UBE2O UBE3B UBR1 UBR4 UBTD1 UBXN1 UBXN4 UCP3 UFL1 UFM1 UNC13D UNC45B UNC5B UNC5D UNK UNKL UPF1 UPF2 UPF3A UQCR11 URGCP USF2 USP19 USP2 USP20 USP3 USP36 USP39 USP4 USP48 USP49 USP6NL USP7 UTP4 UVRAG UVSSA VAX2 VDAC2 VDR VEGFB VGLL4 VIL1 VIT VOPP1 VPS13D VPS26B VPS52 VTI1B VTN VWA3B VWA8 WDCP WDR25 WDR37 WDR46 WDR7 WDR77 WDR81 WDR86 WDR88 WIPF2 WIPI2 WNK1 WNT3 WRAP73 WT1 XAB2 XPO7 XTBD1 XXYLT1 XYLT1 YDJC YIF1A YLPM1 YTHDF3 YWHAZ YY1AP1 ZBP1 ZBTB10 ZBTB12 ZBTB17 ZBTB18 ZBTB32 ZBTB35 ZBTB48 ZBTB49 ZC3H3 ZC3H4 ZC3HAV1 ZC3HC1 ZCCHC14 ZDHHC18 ZDHHC3 ZDHHC7 ZEB1 ZFAND2A ZFAT ZFPM1 ZFTRAF1 ZFYVE28 ZGPAT ZHX2 ZMIZ1 ZMYND10 ZNF106 ZNF214 ZNF219 ZNF280B ZNF296 ZNF34 ZNF365 ZNF366 ZNF384 ZNF438 ZNF469 ZNF48 ZNF496 ZNF521 ZNF526 ZNF536 ZNF565 ZNF574 ZNF609 ZNF628 ZNF646 ZNF688 ZNF689 ZNF692 ZNF704 ZNF710 ZNF764 ZNF827 ZNF839 ZNF865 ZNFX1 ZNRF1 ZRANB1 ZSWIM5 ZXDC ZZEF1
